Paper: PMC11106987 (part 3 of 5)
Source: Rummagene, which extracts columns of genes from supplementary tables. Genes are given as human symbols even where the study used another organism, and not in the table's order.

Column: 12885_2024_12367_MOESM5_ESM.xlsx-SP-RNAs-Unnamed_3
Genes (1691): TTBK1 EIF4B KCNN3 IFITM3 JPT1 PCMT1 PLAAT1 PHC2 KIAA1549 PATJ TAF4 GTF2B SH3RF3 ADGRA3 FBLN1 ABCG4 KIAA2012 CFL1 GUCA1A CDC42EP3 PDCD11 PTPRO SRRM3 DNAH5 ASCC3 MIMS1 PTGFR NREP DERA NPIPB9 TWIST2 ZNF629 ATL3 TRABD2A DPAGT1 RBMS1 PHF8 SSBP1 TRMT1L UGP2 HIVEP1 CORIN HTD2 ARFIP1 IL6ST MNT ZNF208 IKZF2 UBR7 RIPOR1 TUBB2A PFKFB3 NEDD8-MDP1 PPP3R1 EFHC1 ACP3 TBC1D22A TMEM245 MMP26 GAK LRRC74A TRIM39-RPP21 PCNX4 DTNB CFAP47 MYBPC2 KIF3C TULP3 CLDN7 DIO2 OXCT1 RMI2 STXBP5L TTC23L ZNF433 COL3A1 NRCAM CLEC18C INTS13 TMEM200A CFAP74 SLC1A7 TREML2 PDE7B RC3H1 SAMSN1 FSIP1 WHR1 CPEB1 NDRG4 EGF TNRC18 ARHGEF7 RFX2 NINJ2 CHSY3 RBFOX2 USP35 MLPH KISS1R CDC73 MEIS1 GULP1 MAP3K20 SPAG6 CSNK1A1 COL6A5 PTPRM CRELD1 RNF103-CHMP3 PLD4 HLF TCF24 CFAP58 MYO3A CDH10 DLG4 NPIPB15 SLC4A8 MYO18A SLC35G1 SOX5 SMIM35 YEATS2 SPIN1 STRADB NTN4 CNMD PRRX1 CENPP SCAF11 CCL16 CLCA1 CYP19A1 CCDC169-SOHLH2 AGPAT4 PIWIL3 NLGN4X MFSD6 CIB4 PPARGC1A CHRNB3 STK39 KIAA0513 RASGEF1B TRMT44 SORD CPED1 UBE2H AMOTL1 SLC22A9 MIDN SLC9A1 MAML1 ZNF655 PYY SLC28A3 IST1 LYRM9 PCDH11Y ENTPD5 ATF7IP2 CDK5 ABCA6 SFMBT1 HERPUD1 PHF21A HLA-DRB1 ACSL3 EIF4G3 KIF16B ITPR2 GRIK4 PKD2 LEPROTL1 ARV1 DENND2B ATAD3C PDS5A DMXL2 RP2 UTRN RPL36A-HNRNPH2 EEFSEC IQSEC1 ENAM SAMD12 ARHGAP8 TSC22D4 PRTFDC1 TBC1D16 TES CFAP161 SRRM5 TANC1 OR2G6 ZBTB44 FAM90A11 RCC2 ZNF92 EBF4 PDE5A TMEM234 PIP5K1A FIRRM IGSF3 SGPP2 TCAF1 S100A13 HAPLN4 GOLGA8B SRGAP3 UGGT2 LPCAT3 HELB MED12L ATP13A4 VWA2 FCN1 MBOAT7 DTWD1 CCN5 PTCHD1 PDE4DIP MUSK MERTK MPP7 CYTH3 TREM1 PARVG SOCS2 TRAF3 WDR86 SHMT1 DNAH8 EIF4G2 TMEFF2 ATXN10 SLC35F4 FMNL2 CADPS2 APPBP2 TAP2 GPR39 MTUS2 CDIN1 LHCGR RAD51C OR2D2 RAB28 SNX29 POU6F2 RAP1GAP2 PLEKHM2 OR4K17 TNNT2 TNS3 UBXN4 ZNF573 OGFOD1 PPP1R14C DENND1A LPIN1 SAMD4A ZNF280D SPECC1 ADAMTS16 MFAP3 ANKEF1 SYDE2 TGFB1 CEP112 CERS1 MB CACNA1E CHD7 MAP3K4 UBE2E2 PIK3R3 STON1 FOXP1 CEP128 SELENOI TLE2 TIAM1 OR4N2 ZP3 CYP2B6 ALG1L2 PLEK MORC3 PRKAG2 DCHS2 FXYD6 SYNPO2 RPP38 GALNTL6 NUP153 SENP6 MAP3K12 CWH43 HACE1 LMO7 NIPA1 DAAM1 PIK3AP1 RNF17 LRRC20 UBR4 SNTN TICRR XRN1 ALDH1A3 SYTL3 CATSPERB SULF1 STK4 SAP130 DOCK2 LAMA3 PRDM11 CYP3A7-CYP3A51P DCP1B NFE2L2 TAF7 FAM234B CDK11A GPATCH2L FCAR JAKMIP2 XIRP2 HUS1 LPCAT2 TBX18 MBD5 EPHB1 CBR4 MEGF11 ABHD17B SLC25A21 SEMA4D DLG1 SERHL2 FEZ1 EIF3C VSIG4 KCNC2 APBA1 HIBADH THSD7A SLC17A9 ZNF707 ESRRG ZFYVE28 ANKHD1 RCBTB1 TG NAV3 PLCL1 TPTE2 MUC21 EXOC3L2 GIMAP1-GIMAP5 SFMBT2 ESYT1 FBXW10B BABAM2 OBSCN SPOUT1 RBM20 MAML3 SLC31A2 NSMCE2 GYS2 TRPM1 C14orf93 PPM1D SNRPN NIPA2 EDEM1 SLC3A2 SYS1 ODF2L SYT2 ALDH18A1 CYRIA TWF2 C11orf96 CIRBP DGKB NVL PPP2R2B LY6G6F SYNDIG1 IL1RAPL1 ZNF365 ITGB1 EIF2AK1 FGD4 ADPRHL1 RPS6KA3 LANCL2 ST6GAL1 LRBA CYTH1 SPAG17 DNAH9 CERKL MTA3 SPINK8 HECW1 AQP11 VARS2 TIPRL ODAD2 CPSF4L ARFGAP3 RHNO1 XYLT1 SNCAIP FANCC MAU2 PPT1 FPR1 PTPN2 NOX5 NKIRAS1 AOX1 EML6 TMPRSS11E TCF7L1 RBPMS ZSCAN5C CFH MOXD1 NUDT3 PXYLP1 TECPR2 PLEKHA6 MACROH2A2 SLC35E2B C10orf90 UNC5A ITGB3BP SNX10 CACNA2D1 METTL16 SPDYE16 ME2 ZNF112 EPDR1 TPRA1 GRAMD1B TMC2 PSG3 CACNG7 MOCS1 MAP6 CTNNAL1 TMC3 ARB2A NBAS GALNT7 NXF2B MYOT SORCS1 NOS2 GIMAP5 PABPN1 VPS37A OFD1 GPI C1orf185 HMCN1 RAB5IF MAD1L1 OXR1 ACSS2 MYOM2 CALU CNOT9 NUCB2 CNBP IFITM2 BATF ICE2 NBEA MYH8 PPP1R12C FTO PUM2 ZFP91 TTLL11 SLC25A2 LRRC28 PRDM10 RSBN1L ZNF343 CDYL2 VSIG10L ZMYM4 TMBIM4 SYNE3 ARID5B BTF3 ECT2 ZNF287 GTF2H4 TRIM72 SPINT2 TUNAR PIP4P2 SENP7 STOX2 SLC2A13 ARMH1 CMTM8 MAP2K2 NTNG1 DZIP1L PALM2AKAP2 TFIP11 TCF12 ADGRB3 ROCK2 TOP1 DCST2 STX11 PGA3 SHROOM3 FBXO16 PTEN NHSL1 HEATR5A NRBP2 WIF1 TMEM247 TPPP2 MAP9 POLA1 STIMATE-MUSTN1 IQSEC3 ANKRD12 DTHD1 PIK3R1 TECRL POLR1C RELCH ARHGEF9 RAB7A LCMT1 BRF1 LRRFIP1 ADCY8 GNA12 IRF2BP2 ADAMTS8 AKAP7 MTO1 RADX ACTR10 MYO15A HDHD2 LMBRD2 GALNT18 TNIK ZNF618 CCDC30 TAB1 UST PLA2G6 CLTB CABLES1 FARSB AP3B1 GSR DFFA STAB2 TPR SCN2A SEC24D TJP1 HDAC7 TMEM150C RUNX3 USP24 PITPNM3 BACH1 SKIC2 EPHA2 MTHFS LRRC37A2 ST20-MTHFS DCLK2 SLC38A5 CREB5 PDCD1LG2 CCDC33 CAPN13 ZC3H10 XPNPEP1 ARMH2 TLE1 MOK CYRIB KLHL18 MOGAT1 YPEL2 RIPOR2 KMT2C APP M1AP THSD4 VLDLR NCAM1 NCOA1 ZNF724 NKAIN2 IGFL4 ELF2 RIC1 ZSCAN26 CFHR3 C1orf226 EIPR1 JARID2 NDUFA12 PPA2 FCGR3A SMOC1 SEZ6L CFAP20DC AP1G1 RASGRP3 CHST8 BCL2L13 LGR5 STAG1 DKK2 PGK1 ZNF124 EIF4EBP1 TACR3 DIP2B EPN2 LOXL2 HYAL3 TBC1D8B ITGBL1 MICU1 C17orf100 CLOCK SAA4 DEMA1 VEZT GREM1 VPS72 DTWD2 ATXN7L2 SAA2-SAA4 CENPF SLC23A2 RNF212 SFRP4 ZNF114 SLC25A46 LAMA1 BRINP3 PRMT3 NUTM2F TMOD4 XPO4 CCDC3 IMMT WDFY4 KAT14 EPCAM WDR27 SCYL2 IQCK ATL1 OR9Q1 WWTR1 GUCY2C ZNF577 SORCS3 FOXN3 CYP20A1 NOL7 BCAP29 PPFIA3 IGFL2 BCL2L2-PABPN1 MOSPD2 C16orf95 DRC3 MPV17 ATG5 PCM1 MALRD1 USH1C SYT15 RAB37 CEACAM19 AGO2 TEX55 RGS7 CYP4F11 CPSF2 ME1 ZNF267 PRR5-ARHGAP8 LARGE1 BDKRB2 FAM169A DLG3 RUNX2 CGGBP1 CTSD TANK NHS NCOA6 RBSN SLC24A4 ARMCX5 CSGALNACT1 DEF8 HIC2 NXPH1 GBE1 TFR2 ZNF20 KDM4C AP3S1 SETD1A KHDRBS3 CCM2 DOK1 SUPT16H ZEB2 VTI1B LRRC23 SCLT1 THRB TESC NUDT5 CNTN5 ACSM1 ADK INTS6L NTRK2 XKR4 CRYL1 ALDH16A1 RALGPS1 PIWIL1 HMOX2 ARHGEF18 ZC3H11A MRPL44 CHD8 CCDC43 UBXN7 HOMER2 GRIN3A XKR5 SEMA4A CHD1L EYA4 SUGCT GMDS AHCY GARIN2 PLB1 AP3D1 FBF1 HOXB3 LYZL6 TNRC6B ECRG4 EPRS1 ADCY5 ZNF273 ARHGAP42 MMP24 MLXIPL ADH4 ABCA9 CTSS KCNJ6 ABCD4 PKM ZNF385C ZNF579 PACSIN2 RPS9 INHBC MIDEAS ERP44 SMTN CDK5RAP3 DBR1 HSPA13 DHX30 MUCL3 MTMR2 DLC1 ATAD2B MCAM GPR75-ASB3 MKNK1 PIGQ IMMP2L HOPX MAN2A2 PSTPIP1 PTPRN2 PLEKHS1 INTS14 ZMIZ1 CLBA1 LRRC3B OSTF1 XKR9 TRIM44 LMF1 LRP11 TMEM132C RADIL ZNF823 LRRC7 NETO2 FNTA FKBP1A SGCD ZNF205 HYLS1 MBNL1 NLK NPIPB4 PPP3CA ITGB6 CTNNA2 GLI2 PRSS48 PITPNC1 AGAP4 CCDC88A FNDC3A RGPD5 TFAP2A MTERF1 ZNF175 FBLN2 RBPJL HLA-B CLPX L1CAM SPACDR TVP23A ZNF613 TSPAN12 OSBPL2 UBN2 FLT3 CYB561 OPCML FGF13 CD46 APOLD1 MDGA2 SRP54 ZPBP SLC47A1 TEAD1 EPB41 PEPD GRM5 MYO5A PRKCB FAM228B PNPLA6 PLXDC2 FNDC10 COL11A1 PGAP1 ZNF213 GCA RNF125 KATNIP ARNT2 INPP5K TRIM62 DAG1 ULK2 C20orf141 C16orf96 GAREM1 PCSK6 CHD3 BMP5 TRPM6 CCDC62 SETD7 RTF1 TMEM184A PTPRU IPO5 TUFT1 LCOR SNED1 QKI LMBRD1 KDM7A LNP1 TECR PRKCH MTERF4 DOCK10 HINT2 PPT2 AVPI1 PHACTR2 MYO5B LCLAT1 SEMA4F ANKH SCD5 ZNF682 TAF6 NINL ERICH6B MOB3B ERN1 TXN EXOG RPL36A GABPB2 PLPP4 DMBT1 NBEAL1 PPP1R9A ARHGAP5 TBC1D9B EXOC1 RANBP3 STAC MORN2 PHGDH TNKS SEC31A LNPEP CRADD MCCC1 CRTAC1 IQGAP1 F3 PPM1H ATP2C2 TFDP2 ZNF81 CCDC110 MTR KCNQ3 PTPRC RERGL IFIH1 ZNF395 ABHD16A TGM3 ITSN1 CYP3A43 ZFYVE26 RNGTT ZNF652 ZBTB49 CCDC144A XRCC5 RGS3 TDO2 ALK PFN2 RWDD4 RAB12 HGSNAT NSD1 WDHD1 DAB1 RP1 PPP2R1A DCDC2 SRCAP RETREG1 ZNF780A FOXO1 GSG1L PAK5 ADGRG1 SPIN3 CYB5D1 HLA-C PLA1A RFTN2 ZFP41 USP37 PBX1 ETV5 TCP11X2 ITIH4 SERPINE1 RPL23 ATF7 ZNF407 B4GALT3 R3HCC1L SAA1 ATP2B1 BRINP2 MS4A10 COP1 USP54 DHFR2 CEACAM4 CEP83 HLA-DMA LARS2 HORMAD2 TAFA2 KAZN EPC2 ENG HPS5 ABHD2 CRY1 C4A FRMD5 SYT16 NCOR2 ATP10A ARHGAP10 RPL39L FXYD6-FXYD2 ANAPC5 SINHCAF TBC1D2 RNF169 RNASE11 TSNARE1 TMCC1 COL22A1 DOCK1 TTC13 BRD9 GSE1 TMEM191C MYO1D GPATCH8 PEX14 PELP1 ANKRD23 NAA16 MED27 CACNG3 PRKG2 ZNF576 STX8 SPMIP2 HCRTR1 IFT43 KLHL33 C1orf21 ARL15 TATDN1 SHPRH IGF1R ZNF19 LY6G6F-LY6G6D TMEM107 MACF1 MSH4 NAMPT SLC46A1 LCORL TMEM229B RAPH1 ZNF394 CDH6 NLGN1 SYMPK POMZP3 VPS50 EPB42 ARMCX5-GPRASP2 DMAC2L NXPE2 DTX1 AKAP3 PRSS2 URGCP-MRPS24 TENM2 PKD2L2 SPRYD4 TAF4B TEP1 TNC SKAP1 THEM4 DLGAP2 RSPH10B2 ZNF197 BCLAF1P2 GET1 GSDME ANKIB1 P4HA2 ZNF66 ENTREP2 TEN1 IPCEF1 NFAM1 FGF1 NEK10 LMX1A POFUT1 TRAM2 BUB1B ALDH2 BDP1 BPHL PAK1 TTL ZNF174 TMEM182 NCR3LG1 SLC35D1 ZNF804B KCND2 ATP10B STK3 FOXN4 CHD9 PILRA TMEM143 RBM33 C1D NRG2 GRIK1 ADGRV1 ZNF660 C9 OPRD1 BIRC2 SMC1B EPS15L1 AGBL1 USP34 MRPL42 HROB BEND4 BBS1 SMUG1 GLYATL1 CSE1L SKAP2 SLC30A10 SMG7 MCTP1 RNFT2 FRAS1 FBN2 ZNF850 VPS37B RTN4RL1 PNO1 PTPN9 DPY19L2 ARHGEF33 TMEM125 AKR1C3 MEIG1 IGHMBP2 OR11A1 IFTAP NUP210 CLCN3 PGF CUX2 REPS2 TBPL1 CBFB LAX1 KNTC1 CCDC150 MLN C11orf58 SNRNP70 CYB5R3 ENTPD4 COX15 SETD5 SFTA2 SORT1 PARN MAN2A1 MIIP RNF24 SLC37A3 PDGFC EIF3K EDARADD GOLGA8S SLC35A3 BMP6 APC DAB2 DYNC1I1 SLC11A2 RHBDF1 TP53BP2 DHX29 RTTN TACR1 CLEC16A C20orf203 CCDC178 KLHL29 STK32B PRDM5 SHE BCDIN3D ITGA2 ATP2A2 ANGPT2 ST3GAL6 TMPRSS11F SPATA7 HGF ZDHHC17 EEF1G SPTA1 TRAK1 TMEM14B FAP ZNF821 ACTB VRTN TSPAN18 TTC5 CORO2B TUBA4A CAB39 NBPF26 EXOC6B CFAP92 CYTH2 RFC3 STIMATE LMBR1 FAM53A ASH1L ACSM3 TRIM39 DMGDH GREB1L ATXN1 NSFL1C ANKRD29 PTP4A2 RAD54L2 FANCD2 SLC39A8 TSPAN8 ITCH PPARG IL1R2 MYH3 ZYG11B DEFB1 RASGRF1 CNTN3 ARPC3 ZNF69 SPAG16 SNX15 NCAPD3 SIRT5 TRPM4 ANKRD31 EHD2 GRIK2 RBBP8 MYO19 UNC5D PFKP SMG1 ATP7B SGK3 DCAF5 C8B DKK3 HCN1 VEGFC ZBED6 ZBTB2 SMPD3 LY6K AKR1C2 MIA3 AKAP1 HERC3 SULF2 SPG11 PLEKHA3 SV2B ABCF2 ANO6 EXOC6 SENP3 BRAF GFRAL ASPH DNAI2 TRIM5 ANKRD13C CASP8 KIAA1328 U2SURP WDR41 PAWR PCED1B BLCAP ST7 BTBD2 PLPP1 ALKBH1 LSM6 VPS26C DYRK1A REXO1 ANO10 TDRD9 USP17L18 USP6NL IMPG1 CD163L1 AK9 ZNF268 CNOT1 ARMC9 CLEC1A ADAM19 DYSF CDC42 LMNB1 PPP2R1B VAPA TTC33 GJA10 FAM186A CNNM2 SLC30A8 ZFAND3 FAM199X TAF2 KLHL32 ARSG NFIB PKHD1 TRIM16 PEX7 LRRFIP2 HIVEP2 CCT5 GRPEL1 PIKFYVE OPHN1 CNBD1 PTPRH FPGT-TNNI3K BPY2 TTLL5 CELF2 C15orf40 PPM1E MEIKIN KCNK10 LMNA SNRPD3 GPA33 TPH1 PCBD2 TRPM8 SESN1 WRNIP1 ZCCHC7 ARHGAP29 IL17RD PTPN21 RERG RGSL1 NKPD1 WNK3 KCNK15 DNASE1L3 SMOC2 PIK3CG PIGX SCN9A OARD1 SCG5 ZHX3 SH3BGRL2 FAM47E-STBD1 SEPSECS MRC2 GDPD5 RAB5C KMT2E PLCB4 AFMID FLI1 ZBTB20 NKTR USP3 MYO1E MGAT4D PLOD2 NEO1 NCOA3 IQCJ-SCHIP1 PIN4 MBTD1 CCNYL1 PDE10A FAM90A14 COLEC12 EPHA3 SAFB2 GADL1 FGF5 NXN FAF1 SIRT1 MST1R RUNDC3B ADSL IGFLR1 PDZD2 FMNL3 AHCYL2 UBE2Q2 EPS8 SPDYE5 IL17D KCTD1 THOC2 KLHL1 QDPR ATP2B4 COX6C MAPRE1 METAP1D NOM1 ATRN COL14A1 NIBAN1 ATP5MG ABLIM1 LAD1 FSCN3 RAD51B GCLC UGT8 MAPK3 SLC17A1 DLG5 RARB OXTR DCK COL28A1 TGIF2-RAB5IF POLA2 GLB1 NDUFAF6 RASSF5 TMEM212 DNAH14 BSN PACS2 BARX2 TTPA PRKCA PTAR1 SGPL1 GALNT10 ADAM18 MATK ATXN1L GDF1 SYCE3 C19orf12 C8orf34 CATSPER3 GDAP1 INPP5D POLD3 UBE2D2 ELOVL2 ANKRD30A PRICKLE2 TTYH2 XPR1 CHD6 FNDC1 BLM DNAAF5 DCAF8 GALNS ANKRD39 EMP3 EML5 CFAP299 USP17L10 SPECC1L SORBS1 ATF7IP PTPRQ FAR2 ABI1 GGT1 BACH2 NALF1 ACBD6 GFPT2 TTLL7 DHH SGCZ SMARCB1 C1orf159 FAM149A RBMS3 SEM1 LRRC37A NHSL2 NSG2 PHLDB2 ERI3 GUCY2F SCMH1 MNMIP1 CSNK1G3 RHOH STAMBP DNAJC1 BNC2 SIRPB2 BMERB1 STAP1 RNF144B MYH11 C8orf44-SGK3 SVIL FARP1 LYN BAAT ART4 USP36 CELF5 CEP164 TRIO ADAM22 GPNMB PPIA HM13 TFAP4 BANP MGAT3 UPK2 MINK1 GRIP1 CDKAL1 PDE9A SPSB2 TMEM266 INA SYCE2 ACP7 SAPCD1 CCDC7 CEACAM5 CFAP77 POSTN CHRNE RPP14 WDR7 PRELID2 SSBP2 SPAG9 SLC27A4 COL19A1 ADAM10 PRPF18 RPS10-NUDT3 FAM219A RGS22 ZC3HAV1L NT5DC3 RACGAP1 KLHDC10 RAB3GAP2 TMEM221 RPH3A BMS1 PCBP4 ATL2 PRKD1 SMYD3 A1BG MAEA ADGRF4 KIAA0319L DMRT1 C12orf60 TXNL4B NOD1 CLEC17A NF1 FXN OPALIN TRAF2 ZNF529 RHCE CNGA3 UBR2 PPP6R3 NQO2 SPATA31F1 MECOM GRID1 PRPF40B DEGS1 URGCP HEATR4 OXNAD1 ZNF624 TSACC MRPS28 HSD17B3 NPAS2 ACTN1 COPZ1 IQCH PREX1 BICD1 PRPF4 FAM86B1 SDK2 NEDD8 HEG1 KCNC1 POTEC REXO2 DENND11 RPS5 ZFHX2 ALCAM SPINK5 PPIE PCSK9 FYN SUMO3 METTL5 MELK JDP2 LOXL3 KIRREL3 SWAP70 ERI2 MYSM1 ACOXL BKGD EFR3A MYO1F EFNA5 HIP1 MOB1B L2HGDH RPS13 LHFPL3 DNHD1 AMY2B

Column: 12885_2024_12367_MOESM5_ESM.xlsx-SP-RNAs-Unnamed_5
Genes (1734): ITGB4 VRK1 BAZ2A ASAH2 FBXW10B BAIAP2L1 TSTD1 TROAP ENTPD4 CD226 GYS1 NFAM1 IL15 KLF2 KIR2DL3 NDRG1 STX3 ABCB11 MLLT1 TUBA8 AFAP1 SIGLECL1 CLNK STRN SYT10 MCM4 TMEM192 GALNT8 PCBP4 UPP1 ZC3H12A FANCD2 PHOSPHO1 ZSCAN29 CWF19L1 TAX1BP1 GGA1 EPHA5 SP2 SLC9D1 ZNF292 ARMH2 GOPC LRRC23 ZNF143 AKAP3 TMEM225B MAP3K15 CYS1 SLC9B2 IL33R TCTN3 NWD1 XBP1 HACE1 ZMAT5 UGGT1 SP140 PGBD5 KIAA0513 SESTD1 CHST7 VPS33A CNTN6 PCK1 ADGRE5 BLOC1S6 DLGAP3 EXD3 AKR1C2 SLC17A9 MAOB A3GALT2 EFR3B ANKRD6 PRKCG OFD1 MBTD1 ABCF2 ACIN1 BORCS8-MEF2B PAK6 KLK8 SMARCAL1 RPUSD4 PDZD8 CCT8 SLC39A9 HOPX RGP1 XPNPEP2 KCNH2 DNAJA4 CORT SENP3 TAF1D GRK6 GOLGA8O CYB5B CFAP100 WNT9B LUZP1 CPEB2 ANKDD1A KLHL25 MEF2B LAMA4 CWH43 PAWR ATP6V1C2 MTA2 CHML SLC6A4 HSD17B14 VWA2 GBE1 DCX TTC8 OR11G2 HNRNPH2 ADGRF4 NEURL1 LAD1 RETREG1 KRCC1 C1QL4 SLC17A8 PPT2 CYTH1 VPS53 TLE2 ZNF302 GCNT3 STX1A ANKRD50 APOL3 TXNRD3 OGDH INTS7 ECHDC2 STOX1 ENDOD1 ZNF713 CPNE3 ZNF506 TEX14 RFPL4AL1 RPL37 UBE2E2 ACSS1 PKD1L3 UBE2M KANSL1L TET2 KIF24 MEST SQSTM1 SSC5D FNIP1 SYTL5 PTPN21 SASH1 LUZP4 CCDC196 ANKRD27 OAF C3orf85 CORO7 ARRDC2 CRMP1 UBE4A TMEM230 BKGD IL27RA BRD4 HNRNPH1 IGBP1 UGT3A1 TMEM101 PAX8 CFAP53 HGH1 PTPRO CPM MEP1A SCEL MRPS11 WWTR1 B4GALNT3 GOLGA6B CFL2 RIPK2 KCP CIRBP GALNT1 CES4A MUC19 S1PR2 CDH15 EDN3 LLGL1 FNTA CLCN7 KDM1B CCR1 SULF1 SPHK2 RGS22 TMEM167A RPP38 SCFD2 ZC3H18 GFI1B PHC2 CHDH DHRS7 MNT TMBIM4 SOS1 PITPNA ESD CELF1 PIK3C2A CLDN7 YIPF7 SLC6A3 SNX16 SLF1 IL5RA IFT80 RNF169 SPACDR ADCY3 SFT2D2 FBXO40 FLT1 NELFE IFTAP ZNF205 SMG5 PCYT1A ADH6 GPR137B SLC22A10 SEL1L URGCP-MRPS24 REPS2 CSTPP1 RTKN2 PSMG2 KCTD1 PMF1 CYB5R3 CSRP2 SLC16A2 F8 SEC14L4 TMEM231 TBC1D14 ARHGDIB PABPN1 CSNK1G1 ELOVL3 TMEM45A TBXAS1 ACSBG2 PSEN2 POTEE MICU3 ARL17A DDX6 ARNT2 SLC36A2 VXN RNF115 TAF1B CA12 SLC30A6 SMARCA4 HSFY2 PTCHD1 MT1B MMD2 MAN2A2 PDSS1 SERINC1 TSPAN7 TERB1 RPS27L RPA3 PPCDC UBE3D PPP1R3E CHST5 NUMA1 OR5AS1 UBE2Z LPIN2 CTBP2 MEIKIN ADAM19 CYP3A7-CYP3A51P SLC16A7 RNF215 PRSS2 TNFRSF1A TXLNG BCL2L2-PABPN1 NRF1 RPL23 MYLK4 ACVR2B MAP2 IGF1 ZNF425 JAKMIP2 ARHGEF33 ZNF333 HDLBP HTD2 PDE1A GPBP1 RNF44 YWHAH GYPE SHTN1 BORA TBX15 C5 SNX6 LAMP5 CYB5D2 UBXN7 ANKRD65 FAM174B UBR5 PLEKHA7 RAP1B TRPM6 MIPEP DPP9 CNEP1R1 FBXO21 UBP1 EHMT1 TMED9 TECRL ODAD1 STAMBPL1 TYR CALCB CEPT1 PDCD10 PDCL TSNARE1 MINDY2 LDLRAD3 MTIF2 HOXB13 MAX CDH22 R3HDM2 TNN CCNQ POU6F1 TMEM130 NABP1 C8orf88 SUPT16H VGLL1 ANKRD18B PSMC6 IGFBPL1 RXFP1 HNF4G HECTD2 GMEB1 LMBRD1 UPK1B PFKFB3 PMS2 TRIM71 SPIN3 HDAC5 TM9SF2 CBX1 CATSPER3 CYP2B6 MTRF1 TTPAL C18orf63 PRR11 MUC22 ADPGK ADAMTSL4 MYL2 SRRM1 CATSPERG WLS KLK9 PACS2 PAG1 PNPLA7 NOP14 ZNF25 ANKRD33B DNASE1L1 EDDM3A RASGRF2 PANX2 MAP2K4 ETS1 SLC22A1 RHNO1 DGKK ZNF174 TMOD3 GLRA1 CORO7-PAM16 CDK6 LSM14A ANO9 FBXL4 HSPA13 LRIT2 GPR156 CCDC87 RTP4 CEMIP2 NTMT2 HERPUD1 HS1BP3 CASP1 CPED1 AVL9 RPP14 NTNG2 COL18A1 ZC3H13 PSG5 SLC15A5 PAIP2B KIAA0930 ZNF217 SMAP1 BANF2 ZNF736 LRTOMT SLC19A2 CHP1 SIGLEC5 MYMX PHACTR4 HMCES TSEN15 LRRC8B CEP83 VKORC1 RPS6KA3 CMC1 MXI1 LIN9 HDAC8 ELF2 ILKAP OGT FOXN1 PLXNA4 FAM124A ATAD3C TMEM132E NIPA2 NECTIN1 CYP26B1 CNNM1 GNAT2 FAM9B MUC13 ARHGAP25 RBMS2 CUL3 DDT ZNF221 SUN2 MFN1 MMP2 CBL ZNF106 PCBD2 LONP2 KBTBD12 ATG14 POMZP3 GTF2I PRCC SVEP1 SARDH ZNF557 ANKHD1-EIF4EBP3 PSMF1 IFI16 ARHGEF28 PRB2 C17orf100 PRIMPOL LIMCH1 CLIP4 AK5 RPL36A-HNRNPH2 PDX1 FHL5 CTXND1 UCK1 KIAA0319L KCNT1 STAB1 SIPA1L1 MYZAP AIF1L RABL3 PLPP4 PLEKHA5 CEACAM5 MOBP CARNMT1 ATXN3 KLRC4-KLRK1 GBA3 TICAM1 ZNF16 ICAM3 SWAP70 IPMK ATG12 VTCN1 HAUS6 ERGIC2 TIPARP OTOA PPP1R10 USP13 ANXA6 SAG CLEC4A SUPV3L1 CATSPERE DGKQ GDI2 PPP1R36 MAST3 CHRNA1 ACTR3C ANKRD30A SIN3B RARG MISFA ZNF707 CFAP107 SAXO5 NF1 PLXNA2 LMOD1 RNF135 CCT6B ASXL2 DCAF8 DSP ZMAT1 ARHGAP4 EML5 MTF1 CATSPERZ LAT2 CYP4B1 FCGR3A TTYH2 ITGA2 RFX7 MOSPD3 WDR25 DUSP15 GAP43 GLI3 ARHGEF17 ATG4B SINHCAF CREBL2 PRDM9 PLAA ZIC5 ZC3H10 ZNF496 VCPKMT PIK3CD LARP1B SPMIP7 DISP1 PALM2AKAP2 ABO SRCAP EPOP VPS33B DHRS9 BNIP3L PLAG1 PSMA6 SLC5A1 C6orf132 FBXO15 RBM45 TMPPE ZNF493 BFAR SH2B1 GABPB1 LRP11 RBM17 BANP PKLR C8B HADH TM9SF3 LAMA5 ANKRD24 DPP4 SPNS3 ATP10B TMEM196 POLN SERPINB11 LYPD6B APOBEC3H CORO2A SOAT1 PRUNE1 PNMA8A SLC6A17 OSER1 KCNIP2 PMF1-BGLAP NCF2 SLC52A1 TMEM255A AFG1L NOCT THAP4 FBXL5 SARNP ME1 AXIN1 NDUFS1 TOMM40 RPGR GNAT3 PSIP1 TBC1D32 TESPA1 TMOD1 CRACD RNASE11 PSEN1 CNGB1 CTXND2 NELFA ATP6V0E1 ADGRA1 DAGLA LIN7A GRIPAP1 SLC22A24 BCL2L14 POLR3H MTSS1 WDR47 ZNF727 TBC1D2B ATP9A CDC123 PTPA UBE3A KIF1C PRRC2A MFSD2B SPATS1 LRRC2 PDE8A RNF126 PTPN2 TECR MOV10 CCDC102B MIPOL1 EIF6 ZNF585A ONECUT2 PLCG1 LNX2 NOMO2 NEK2 NAALAD2 ATP5F1A LMO7 PIWIL1 IL18R1 FAM117A UBE2L3 DCLK2 FAM227B SLC2A2 CLN8 STAG2 COQ9 GYS2 GCG NCOA7 VNN1 HNRNPUL1 NRROS ATF2 KLHDC7B HSF2BP RGPD3 FAM107A DCTN4 NPIPB2 IL6ST PACS1 MED16 EBNA1BP2 HNF1B ELMOD1 STAP2 EPHB4 SLC26A1 ATF7IP2 SPINK14 CLTA HTR2A RHOQ ANAPC4 SCAF8 SMPD4 SEMA5B C4B MTMR4 BICD2 HDAC2 DAAM2 SLC12A9 POU2F1 WASHC5 PAPSS1 SCML2 CFTR ZNF544 FAM184B SCGB2B2 SMAP2 GMIP TMEM221 FNIP2 TRIM9 NPIPB4 ZSWIM1 FLVCR1 CRYZL1 ANP32B URGCP CORIN WDSUB1 DNAH14 MYBPC2 RPF2 DRAM1 INPP5D CASD1 LECT2 PRAMEF6 FIG4 DUSP19 ATP2A2 DPY30 GOLPH3 AKR1C3 CUL4A BBIP1 COL9A1 HDAC4 HECA GFM1 PPP2R5D PGAP2 ZNF680 SAMD8 C8A CDKN1C TTL DRAXIN KIF12 ABCA8 SPTLC1 ODAD2 FFAR3 ASXL3 VSTM5 GNG4 GLIS3 KDM5B ARL17B RALGAPB TMX2 AKIP1 COA1 GPBP1L1 NSMF AUH KIFC1 KIF27 KLF12 BEND6 DUOX1 TOMM7 C9orf153 PDIA4 TUFT1 SYNGR4 ABCG1 ARPIN SLC45A3 CLEC18C CCNL2 KIR3DL1 CACNA1A HLA-DQA1 SYN1 SMAD4 DOCK10 ADAMTS7 PPP1R12A QTRT2 MIER3 NR1H2 NOSIP EMX1 TXNRD2 LAMC2 MEPE NPIPA1 LRRC72 CLDN8 POTEJ NXT2 TAF7 EYA4 WARS1 STXBP3 QRICH2 CLIC6 TMEM184C PTK2 SMG9 SLC43A1 KDM4D GTF2H4 HESX1 RPH3A GRAMD2B NRBP2 TAF15 RCCD1 IFNGR1 BFSP2 SLC12A8 TULP3 ABCD4 DEMA1 KLHL2 ANKRD46 USO1 TMC7 PLXND1 MCCC2 HDX PCLAF GPR55 ESRP1 BTBD8 PPM1A ALDH1A3 MAPK3 PARP9 UPF3B WDR1 SFRP1 ENTPD5 RPL34 RLN1 FZD6 SLC17A6 GABRB2 OMA1 SLC7A13 SH2D4A COG6 BCKDHA FGFR2 CHST12 MICOS10-NBL1 BLZF1 TOGARAM2 IL10RB EIF1B TBPL2 MUC20 LDHC C4A KRTDAP CHRNE TTC39A TMEM47 YY1AP1 SLCO6A1 LYST AHSG LSM3 GSTM3 TMEM120A ZNF85 PTRH1 FGL1 PPAT URB1 ITPKC XPC COL8A2 ASIC4 KIF3C CYB5A TMC2 SCMH1 ABCA9 PSMB2 ALG14 MGST2 KRT34 RNF220 ZNF366 GARIN5A SOSTDC1 VPS39 ATP13A4 LGALS3 SYNDIG1 NFATC3 CD8B2 EP300 RAB28 CASP12 ZNF287 AS3MT EZH1 SLC22A16 PDE7A MYO7B C1orf87 SF3A2 AMH SPAM1 KCTD21 GUCY1B1 CEP85 MAP1LC3A CCDC69 ITGB3 SLC2A10 PTPN20 TREML4 ZNF705G SLC39A10 TRIM39 RNF13 ENO1 EPB41L3 NKPD1 ANKHD1 ZNF83 FRS2 PXDN EPS15 CEP250 DNAAF4 KEAP1 ZNF91 HID1 GGT1 IMPG1 MICAL2 RAPGEF1 APH1B VCP ZNF573 GPR137C DEPTOR VASH1 GABRR2 GPCPD1 UBE2W PLA2G4D CENPS-CORT ETV5 MEPCE ZNF835 TOMM20 SPRED1 TRAPPC5 GIMAP1 HEATR5B RPS6KA4 IGFN1 GPR68 EGLN3 MPHOSPH9 ATP8B2 BCO1 SLC41A3 MLN GTF2H3 SNAP47 PYGO1 AGFG2 DTX1 CTNNAL1 FERRY3 TMEM14B TSBP1 RPE GRPEL2 ZHX2 CLUL1 CREB3L1 MYOC C12orf60 SLC25A2 ZNF658 TEX55 NAP1L4 SH3RF1 RADX MEIS1 TSC22D4 ATXN7L2 ATP6V1G2 RFC3 LEFTY1 GOLGA6L2 ZNF765 FCGR3B TWIST2 ALKAL1 DAP3 CAMK2A SSBP3 CCDC180 SERPINF1 SYCP2 RAG1 MARCO TIMP2 CHD1L HDC TTC5 DPT AOX1 PSMC2 KRI1 PDLIM1 TCF7L2 PRPH JOSD1 GREB1L ADCK5 CPOX NUCB2 NDNF ZNF695 MYO6 OVCH2 CSTA TBC1D8 MMP24OS ECH1 CFAP251 UBE2U ZNF624 ITIH5 KANTR FXR1 CD5L STK33 TINAGL1 RRM2 SMIM26 MGAT4A CACNG8 GPR179 DDX21 LAT UBXN4 CAPRIN2 RPS13 CYP46A1 TSC1 PATZ1 GPHRA CZIB PSTPIP2 BCLAF3 SLC7A5 TNNT2 AMMECR1 ZNF846 YBX1 DDB1 MYO9B GANC ZNF462 ZNF189 CPA2 ZNF780A RUFY3 ZNF215 RUBCNL LSS CYREN SMIM34 IGFL2 GFRA2 FXYD5 FKBP1A HAUS5 SEC14L3 ERN1 CACNG3 OTUB2 C1orf50 ARSH DGKG DZIP1 VSIR VRK3 CFAP52 CAV2 OTOR PEX26 P2RY2 GTPBP2 HNRNPC FANCL SLC16A13 HYCC1 COPS4 PRMT7 OSBPL3 SRPX TMTC4 TUT4 FAM13A GOLGA8S CHM MSR1 RAPH1 CPLX2 ABCG2 COX6C ERICH1 ISM1 KBTBD2 DOCK4 MSH5 TMEM247 PRCD WDR27 ITIH1 AK8 AFF4 GLCE TEX35 ARHGAP26 BRPF3 EPHX1 GJB2 PANK2 RIMKLA ZNF679 C20orf141 ACADSB PMM2 GABRB1 EPC1 MEI1 EIF2B1 MTHFR PTHLH OGFRL1 NUAK1 ASH1L MCCC1 IFT74 EHF RUMY4 SACK1E STX6 PRKAB1 TNRC18 SGSM3 RRM1 GON4L TAF1L PTPRQ SLMAP PDE2A BACE2 TINAG PIK3R2 ARK2N SARS2 MTERF3 SULT1E1 EDARADD PEX3 RNF125 TRIM39-RPP21 ATP6V1D AKAP8L RDH16 MCM6 NCAPD2 EIF4B RAD51AP1 COQ5 KATNA1 FHAD1 UBN1 ESF1 STAMBP VEZF1 KCNJ5 KLRK1 HEATR6 TEX22 HTRA1 SETD1B STARD5 ZNF587B ANKRD36B CP MSX2 RASSF6 AK3 CEP78 MAGI3 RNF149 CGNL1 CCDC92 ZNF107 SRGAP2 C1QTNF7 RMDN1 FMO2 NUDT9 CCDC47 PHGR1 CENPF GSDMA DDC ADAMTS5 GARIN1A TBPL1 PSKH2 VTA1 RIN2 TRIM58 XG TEN1 CBX7 SLC13A4 TATDN3 MRPL20 TJP3 TPM3 MRPS35 LGALS9C TMPRSS12 PSMB7 CLIC4 DOC2A ARHGEF12 TMEM144 PTPRA STIMATE CNTF TOP2A ASAP2 DNAH10 ZBTB40 HAUS8 RNF4 ADAMTS9 SLC3A2 CRIPTO OTUD4 TEX36 STAM2 ZZZ3 LHX2 MCM9 ZFP91 ASB10 TEX28 CSNK1G2 CLEC2D RSPRY1 PRSS12 HTT ALPL RBM46 EXOC1 GATD1 C1orf232 BDKRB2 ECHDC1 CERKL APOB CCDC187 CWF19L2 DDA1 SLC2A14 TBC1D16 INKA2 DNAAF6 LOXL2 NBPF19 FECH INTS4 ZNF322 DRC10 FAM47E MDM2 NCAPG2 VIRMA WDTC1 HSF5 SCG5 DPYS AKAP12 CACNG7 TMIGD1 LGR6 NIBAN1 CNBP DDX20 FBXO41 CNOT6L THUMPD3 TLCD3B ATG2B JCAD SFTA2 ANKIB1 SETDB2 TECPR2 F10 EPHB1 PTPN3 UBE2E3 SWT1 FRMPD1 NCOR1 RSPH10B2 PGAP4 LATS2 SMIM14 CROCC2 SLC43A2 SLC17A5 CPEB3 GLYATL1 GPM6B ACBD5 ADCY7 CUL2 CHRNA6 ENC1 MRC2 ACER2 DHX37 ZNF326 LETM1 SEM1 EIF3A DCAF12 NPIPB3 KAT8 FIGNL1 SIRPB1 ZNF197 KDM3A NPIPB13 DEGS1 SIPA1L2 PECR MACC1 H1-8 SLC9A7 BSG ART1 FKBP7 RLN2 KLHDC10 CS ZNF582 MYO15B GATB BARD1 STX16 POLB DHCR7 NEDD8 RTP5 OR2G6 TMEM128 MRPL47 WDR77 PTK2B NUMB ARID5A NET1 EXOSC3 EPHA4 MESP2 SENP7 SNX27 SERGEF MORN2 RAMP1 PPHLN1 KIFC3 ZNF853 FAHD2B PRAMEF27 DNAJB6 UBASH3A APOL4 PLCB3 CYP4X1 CHD5 SLC51A ZNRF3 COL8A1 WDR45 FHIP1B SMUG1 PTPRU ITGA3 CDK8 PRPH2 AP3S2 CARMIL3 RMND5B CBLN2 FAM53B ADGRG7 SDR16C5 VSIG10 SHB TMCC3 ZNF705A SNX10 NEDD8-MDP1 EGFR SHF OLFM2 AARS1 GOLGA5 INTS3 PLPP3 ZFP57 NOSTRIN UNC5B CFHR5 WNT2B NKD2 SLC35A3 AKAP9 SLC35E4 EIF2B3 TPR CCDC150 RMND1 DCAF7 CDHR2 PRPF19 LITAF BCL11A HLCS DNAJC17 ATCAY ZNF512 IREB2 DIP2B MICOS10 RCC1L CES5A CYSLTR2 TCP11X2 NXF2B SH3BGR TMEM169 F12 SHC4 UTP14A CES1 TDG OR10G3 STX12 HPSE HBS1L PCGF5 SNX9 DYRK3 MPP1 SCPEP1 MACROD1 SLC46A1 HLA-B VANGL1 GYG2 C19orf18 CA8 POLD4 ST7L RUBCN PLEKHA8 ZNF268 MACO1 ASAH1 PLPPR1 FAM234B GPR19 LTBP4 GIN1 RAD51 C4BPA TIMM44 RASA1 SEMA3C ESYT1 SCARF1 OR4D9 ZC3HAV1 WDR12 NDUFA9 ZNF562 ACTN3 ACOT1 TEX29 KCNK2 LYLDT1 GOLGA6L1 IGLL1 ARGLU1 POTEC UBAP1 TRIM73 BLCAP FPGT ZNF224 F11R TEX10 VARS2 PPP5C STARD3NL RAP1GAP2 TMEM260 COL28A1 CYB561 ZNF227 WAPL PIEZO1 SLIRP CCDC15 LRTM3 UBR2 PNPLA6 PPP1R14C TSC2 TLR5 SCOC FREM2 KCTD15 SNRPD3 DDB2 GOLM1 PABIR3 TMEM69 RSPH6A SMAD2 EARS2 AKAIN1 ATR GM2A GIMAP1-GIMAP5 OR2M3 TENT4B ZNF706 RSPO3 SNRK LAMC3 TSPOAP1 RBM20 NRP1 SYS1 ZFYVE27 PIGS MARCOL SLC25A23 GARRE1 C9orf57 NSDHL TAF3 MX2 CEP128 R3HDM4 NBPF10 UMPS CD79A FAM171B R3HCC1L SGCE ANXA7 SLC34A1 IRX1 FER1L5 STIMATE-MUSTN1 SIN3A PIGU CTNNBIP1 EDA2R NMRAL1 BCAS4 SCNN1A CENPP ITIH4 SLC4A5 RAC1 ZDHHC4 NSG1 TTC16 PYM1 C14orf93 CDK11A STX2 ATP2A1 FLNC DYSF APPBP2 WDFY2 ANKRD9 CCND3 DDHD1 SACS RPL11 CRTC3 POT1 ALDH16A1 XRCC3 ENPP3 TBC1D22B CBR4 NUSAP1 BUD23 MYH2 ZNF354C TAF6 CD55 INTS14 MCUB GRK1 GNB4 EOGT SLCO1A2 RNF17 PDE3A IFFO2 KLRG2 CHAT PELI2 LUC7L REXO2 PPM1K RBM34 ZNF845 MTERF1 NIT2 SPTBN2 PPRC1 USP42 PTPN9 TXNDC15 SPATA9 PRRC2C SLC4A3 UBTD1 PRKD3 LIFR CCDC9B TMPRSS7 CFAP96 ATP6V1E2 SOX11 GTF2E2 TUSC3 SMAD1 DNHD1 RHBDF2 ZNF213 NEK1 UNC5C TDRD12 KIAA0753 ENPP1 SLC38A12 SACM1L BLMH
